Paper: PMC7327101
Gene lists read by software from the paper's tables and supplementary files (Rummagene). Names were converted to human gene symbols, whatever the organism studied; row order is not kept.

Column: Table_1.docx-0-TLN1
Caption: The predicted results revealed that the intersection consisted of 11 target genes (Figure 1D; **Supplementary Table 1**)  Predicted target genes of miR-326  Click here for additional data file
Genes (10): VLDLR ANKFY1 DRD2 LRRTM1 ELK1 PALM PAX8 SPMIP6 RALGPS2 KCNIP2

Column: fonc-10-00906.nxml--Genes
Caption: for 30 min, 42°C for 30 min, and 85°C for 5 min. The primers (**Table 1**)  Primer sequences for RT-qPCRhsa_circRPPH1_015hsa_circRPPH1_015 FAM labeled probemiR-326ELK1U6GAPDHPALMKCNIP2VLDLRLRRTM1
Genes (6): VLDLR GAPDH ELK1 KCNIP2 PALM LRRTM1
